Paper: PMC13434596
Source: Rummagene, which extracts columns of genes from supplementary tables. Genes are given as human symbols even where the study used another organism, and not in the table's order.

Column: 41467_2026_74324_MOESM6_ESM.xlsx-shATF4-1-Unnamed_1
Genes (124): AARS1, ADAMTS17, ADGRG1, AKAP5, ALDH1L2, ALG1L2, ANKRD7, ANKS1B, APOE, ARHGEF10, ASAP3, ASS1, ATF4, ATF5, BCL6B, C22orf15, CALN1, CATIP, CDHR2, CFAP73, CHD5, CLDN7, CTSG, CYP27A1, DDX47, DNAJC12, EEF1AKMT4, EIF4EBP1, EIF4EBP3, ELF3, ELOVL3, EPRS1, FAM167A, FAM171B, FAM216B, FKBP9, GARS1, GLDC, GP9, GPM6B, GPR135, GPT2, GTPBP2, GTSF1, HOXB4, HSP90AB1, HSPA5, HSPA8, HSPA9, HSPB6, HSPD1, HYAL1, IARS1, IL31RA, INHBC, IRS1, KCND1, KCNE1, KCNMA1, KIF7, KLF5, KRT86, LMO1, LONP1, LRRC14B, LRRC3B, LRTM2, MARS1, MATN4, MCMDC2, MFAP4, MIOX, MLXIPL, MPZL3, MS4A3, MTHFD2, MYH10, MYH15, MYLK, NIBAN1, NPIPA7, NRSN2, ODAD4, PAK3, PCK2, PHGDH, PLA2G2C, PLEKHF1, PLXNA1, PRSS8, PSAT1, RAB11FIP4, RGSL1, RND1, RNF187, SESN2, SHMT2, SLC12A3, SLC1A5, SLC38A1, SLC38A2, SLC3A2, SLC4A5, SLC6A12, SLC7A1, SLC7A5, SPRR2D, STKLD1, SYT5, TARS1, TCEA1, TEKT1, TNC, TRIB3, TRPM8, TTC39B, U2AF1, VEGFA, WARS1, WNT3, XBP1, XPOT, YARS1, ZSCAN10

Column: 41467_2026_74324_MOESM6_ESM.xlsx-shATF4-2-Unnamed_1
Genes (89): AARS1, ALDH1L2, ANK3, ASAP3, ASS1, ATF4, ATF5, CALN1, CCN6, CDHR2, CDK5R2, CFAP74, CHD5, CILP2, COL21A1, DMGDH, DNAJC12, DRC5, DRC7, EBF4, EIF2S3, EIF4EBP1, EIF4EBP3, FBXO39, FUT1, GARS1, GTPBP2, HSP90AB1, HSPA9, HSPB6, IARS1, IL31RA, INHBC, ITGA2B, JAM3, KCNAB1, KCNK12, KRT81, LHX3, LMO1, LONP1, LRRC14B, MARCHF3, MARS1, MATN4, MFAP4, MTHFD2, MYH10, MYH15, NDST2, NGFR, NIBAN1, NPIPA7, NRSN2, OCSTAMP, ODAD4, OSGIN1, PAK3, PCDHA1, PCK2, PHGDH, PLA2G2C, PSAT1, RAB11FIP4, RND1, RNF112, RNF187, SEMG1, SHMT2, SIK1, SLC1A5, SLC38A2, SLC7A1, SLC7A5, TARS1, TAS1R3, TCEA1, TEX19, TMCC3, TMEM255B, TRIB3, TRPM8, TTC39B, VEGFA, WARS1, XBP1, XPOT, YARS1, ZCWPW2

Column: 41467_2026_74324_MOESM12_ESM.xlsx-Fig_2_A2vsNT_DEG-gene_name
Genes (356): AARS1, ABTB2, ACACB, ADAM15, ADAM28, ADAMTS17, ADGRG3, ADM2, ADRB2, AFMID, AGA, AGXT, AIFM3, AIMP2, AKR1C1, AKR1C2, ALDH1L2, ALDH2, ANGPT1, ANK2, ANK3, APEX1, APOL6, ARHGAP42, ARHGEF3, ASAP3, ASNS, ASS1, ATF4, ATF5, ATP1A2, ATP1A3, ATP8B1, BATF3, BCAT1, BCL6, BEST1, BOLA2B, BTG2, C3AR1, C5AR1, CADM1, CALN1, CAP2, CARD9, CARS1, CBS, CCL3, CCL3L1, CCN6, CCND2, CCPG1, CCR7, CCT6B, CD180, CD226, CD36, CD6, CD86, CDC23, CDC42EP1, CDHR2, CDK5R2, CEACAM19, CEBPB, CFAP74, CHAC1, CHD5, CILP2, CLDND2, CNOT12, COL1A1, COL21A1, CORO6, COX7A2L, COXFA4L2, CPED1, CPNE5, CSTA, CTH, CTIF, CTSG, CUBN, CXCR4, CYP26B1, DCUN1D3, DDIT3, DHCR24, DHRS9, DMGDH, DNAH10, DNAJC12, DNASE2, DOCK4, DRC5, DRC7, DSC1, EBF4, EEF1E1, EEF2, EIF2A, EIF2S2, EIF2S3, EIF2S3B, EIF3F, EIF4EBP1, EIF4EBP3, ELAPOR2, EMP1, EPB41L1, EPHB2, EPRS1, ESRP1, FAM167A, FBXO39, FBXO48, FCGR2B, FCGR2C, FCRLA, FGD2, FNBP1L, FOS, FRMD4A, FUT1, GABRG1, GAPT, GATA6, GBGT1, GCNA, GCNT2, GDAP1, GDAP1L1, GDF15, GFOD1, GIMAP2, GLCE, GLI1, GLIPR1, GOT1, GPT2, GRB10, GTPBP2, GUCY2F, HAVCR2, HCAR2, HERPUD1, HLCS, HOXB3, HOXB7, HOXB8, HOXB9, HOXC6, HRK, HSP90AB1, HSPA5, HSPA8, HSPA9, HSPB6, HSPD1, HYAL3, HYOU1, IARS1, IDH1, IFI27L2, IGFBP2, IL10RA, IL20RB, IL23A, IL31RA, IL32, IL4I1, IL7R, INHBC, INHBE, ITGA2B, ITGAM, ITPKA, JAM3, JDP2, KCNAB1, KCNG1, KCNK12, KCNS1, KCTD15, KIF13A, KIF21B, KLF15, KLHDC4, KLHDC7B, KLHL30, KLHL4, KRT81, LARS1, LHX3, LMO1, LONP1, LPO, LPXN, LRRC14B, LRRK2, LY9, MATN4, ME1, MFAP4, MMP9, MNDA, MPO, MPP7, MRTO4, MTHFD1L, MTHFD2, MYH10, MYH15, MYOF, NCF1, NDST2, NEB, NECAB2, NFE2, NGFR, NHSL1, NIBAN1, NLRP12, NMT2, NPIPA1, NPIPA7, NRSN2, NRTN, NUPR1, NXPH4, OAZ1, OCSTAMP, ODAD4, OLAH, OSCAR, OSGIN1, P2RX7, PAK3, PAPPA2, PCDH12, PCDHA1, PCED1B, PCK2, PDZD7, PECR, PELI3, PHGDH, PIK3R6, PKD1, PKIB, PLA2G2C, PLAT, PLD6, PLEKHF1, PLEKHG5, PLXNA1, PNPLA1, POU3F2, PPIL6, PRKAR2B, PRNP, PRPH, PRPSAP1, PSAT1, PSPH, PTCHD4, PUS1, PXK, PYCR1, QRICH2, QSOX2, RAB11FIP4, RAB30, RARG, RBCK1, RBM20, RECQL, RETREG1, REXO2, RGCC, RGS1, RGS16, RIMS3, RND1, RNF112, RNF187, RNF38, RPL28, RSL24D1, S100P, SCN4A, SDC3, SDS, SEL1L, SEMA4A, SEMG1, SESN2, SGK1, SHMT2, SIK1, SLA, SLC1A5, SLC2A14, SLC31A1, SLC31A2, SLC38A2, SLC39A14, SLC3A2, SLC43A1, SLC4A5, SLC6A9, SLC7A1, SLC7A11, SLC7A2, SLC7A5, SPARC, SPNS3, SQLE, STAC2, STC2, SYTL1, TARS1, TAS1R3, TCEA1, TEX19, TIGAR, TINAGL1, TMCC3, TMEM120B, TMEM255A, TMEM255B, TMT1A, TNFSF14, TPPP, TREML2, TRIB3, TRIM23, TRPM8, TSKU, TSPOAP1, TTC39B, TUBE1, TXNDC12, UBL4B, ULBP1, UNC13A, UNC13B, UNC5B, VEGFA, VLDLR, WARS1, XBP1, XPOT, YARS1, YPEL4, ZCWPW2
